Paper: PMC11351091
Source: Rummagene, which extracts columns of genes from supplementary tables. Genes are given as human symbols even where the study used another organism, and not in the table's order.

Column: Table_3.xlsx-Sheet1-symbol
Genes (71): ADA IFNG CDCP1 IL2 HGF KITLG ARTN CD5 CSF1 CX3CL1 CD244 TNFSF10 SLAMF1 CST5 TGFA IL12B TSLP FGF19 CCL2 CCL7 IL5 CCL20 LTA LIF SULT1A1 IL22RA1 IL10RB NRTN CXCL11 CXCL9 CCL11 CD274 S100A12 IL7 CCL4 CCL28 NGF CCL8 SIRT2 TNFSF12 IL6 TNFSF14 AXIN1 CCL25 NTF3 TNFRSF11B CXCL10 IL10 TNF CD40 MMP10 IL20RA IL17C CD6 TNFSF11 LIFR IL13 OSM TNFRSF9 CCL13 IL10RA CCL19 CXCL6 IL4 DNER IL18 CXCL1 CXCL5 IL2RB IL17A CCL23

Column: Table_7.xlsx-result240612-Inflammation_factors
Genes (66): MMP10 LIF IFNG CCL25 IL10RA ADA IL5 LTA CD40 IL17C SULT1A1 CXCL1 CXCL10 IL18 CD274 CD6 CX3CL1 IL12B IL20RA IL7 IL10 S100A12 CCL13 CD244 CCL4 CXCL5 NRTN TGFA NGF SLAMF1 CCL28 TNFSF11 CCL11 LIFR CST5 CCL2 CCL20 CXCL6 TNFSF10 CCL8 TNF CXCL11 SIRT2 ARTN TNFRSF9 TNFSF14 TSLP CCL19 DNER CXCL9 NTF3 CCL7 IL2RB IL10RB TNFSF12 HGF IL17A IL13 TNFRSF11B CSF1 CD5 IL6 IL22RA1 KITLG CDCP1 CCL23
